Paper: PMC11153853
Source: Rummagene, which extracts columns of genes from supplementary tables. Genes are given as human symbols even where the study used another organism, and not in the table's order.

Column: Data_Sheet_2.xlsx-supplementary_table_2-Unnamed_2
Genes (84): ACP7, AKAP6, ANAPC4, ARFGEF2, ARHGAP15, ARID1B, AUTS2, BANK1, BCL11A, C1QTNF4, CACNA2D3, CADM2, CALN1, CAMKV, CDH9, CKB, CLSTN2, CPNE1, DBN1, DCC, DDN, DHRS11, DMXL2, DOCK2, DPP4, DPP8, ELAVL2, ERLIN1, ESRRG, EXOC4, FAM180B, FOXP1, GATAD2B, GATB, GGNBP2, GLCCI1, GPR26, GRIA4, GRID2, HIGD1B, IER5L, IGF2BP1, IGSF9B, IVD, KLHL29, LRPPRC, LRRC14, LRRC24, MACROD1, MAST3, MEF2C, MYBPHL, MYH15, MYO6, NAV1, NCAM1, NDUFS3, NEGR1, NKX2-8, NPAS1, NREP, NSF, NTRK3, PCGF3, PDE4D, PITPNM2, PLA2G15, PRKD1, PTCH1, PTPRO, RBFOX1, RECQL4, RIMS2, SGCZ, SLC22A23, SLC7A6, SND1, SNX29, SYT1, TMEM160, TMEM170B, TRAIP, TSNARE1, ZFYVE1

Column: Data_Sheet_5.xlsx-supplementary_table_5-Unnamed_2
Genes (41): AKAP6, ANAPC4, ARHGAP15, BAG5, BCL11A, BTAF1, C1QTNF4, CACNA1D, CADM2, CALN1, CAMKV, CKM, CSE1L, DCC, DDN, ERBB4, FAM180B, KALRN, KDM4A, LRP1B, MACROD1, MAST3, NDUFS3, NEGR1, NPIPB6, PAXIP1, PCGF3, PSEN1, PTCH1, RBL2, SGCZ, SLC39A8, SNX29, SYT1, SYT7, TET2, TRAIP, TSNARE1, TTC29, VAC14, ZMIZ2
